Source: Rummagene, which extracts columns of genes from supplementary tables. Genes are given as human symbols even where the study used another organism, and not in the table's order.

Genes (12): KRT75, KRT76, KRT77, KRT78, KRT79, KRT80, KRT81, KRT82, KRT83, KRT84, KRT85, KRT86
Column: main.nxml--Sample_no
Caption: soil located in six firkas of Dharmapuri district. Table 1, Table 2, Table 3, **Table 4**  The physico-chemical properties of the Karimangalam firka soil samples from the Dharmapuri district in Tamil Nadu, IndiaK75K76K77K78K79K80K81K82K83K84K85K86K87K88K89K90K91K92K93K94

Paper: PMC9307450
